Paper: PMC6301953
Source: Rummagene, which extracts columns of genes from supplementary tables. Genes are given as human symbols even where the study used another organism, and not in the table's order.

Column: 41436_2018_Article_245.nxml--Gene
Caption: are classified as benign at Ambry as well as at several other clinical laboratories21 (**Table 3**)  Classification discrepanciesATMBRCA1BRCA2COL3A1COL5A1
Genes (5): ATM, BRCA1, BRCA2, COL3A1, COL5A1
